Gene lists read by software from the paper's tables and supplementary files (Rummagene). Names were converted to human gene symbols, whatever the organism studied; row order is not kept.

Genes (11): APTX, ATP5PF, F10, F11, F12, F2, F3, F5, F7, F8, F9
Column: 41598_2025_Article_95888.nxml-Table_3-Fun; 41598_2025_Article_95888.nxml-Table_4-Fun

Paper: PMC12003646
